Paper: PMC4723252
Gene lists read by software from the paper's tables and supplementary files (Rummagene). Names were converted to human gene symbols, whatever the organism studied; row order is not kept.

Column: pone.0147336.s001.docx-0-Gene
Caption: (Bio-Rad). Conditions of individual PCR reactions were optimized for given pair of oligonucleotide primers (**S1 Table**)  Nucleotide sequences of primers.THRA, thyroid hormone receptor, alpha; THRB, thyroid hormone receptor, beta; DIO1, deiodinase, iodotyronine, type I; E2F1, E2F transcription factor 1; ACTB, actin, beta; GAPDH, glyceraldehyde-3-phosphate dehydrogenase; HPRT1, hypoxanthine phosphoribosyltransferase 1.(DOCX)  Click here for additional data file
Genes (7): GAPDH, THRB, E2F1, THRA, ACTB, DIO1, HPRT1
